Gene lists read by software from the paper's tables and supplementary files (Rummagene). Names were converted to human gene symbols, whatever the organism studied; row order is not kept.

Genes (284): ABHD5, ACADM, ACTR10, ADAMTS9, ADAT1, ADCY2, ADGRL2, ADGRL4, ADRA1B, AFG2B, ANKRD28, ANKRD45, ANO10, AP4E1, AP5M1, ARFIP1, ARPP19, ASTN2, ATOSA, ATP1B1, ATXN1, BARHL2, BCL2L10, BLZF1, BRINP1, C1QTNF2, CA10, CACYBP, CAMK1D, CAV2, CCDC13, CCDC181, CCDC3, CCDC59, CCDC60, CDC123, CDC7, CDH2, CDH26, CDH4, CDH6, CDK5RAP2, CDPF1, CENPL, CEP152, CERK, CFAP90, CHAC2, CHST6, CIT, CNTNAP4, COL17A1, COX11, CRYZ, CTH, CTNNA2, CTSC, CTXN2, DARS2, DCTD, DEPDC1, DMXL2, DNM3, DORIP1, DPT, DSC3, DSG2, DTNBP1, DTWD2, DUT, EBF1, EDN3, EFHB, EFNA5, EID1, EIF4E3, ELOC, EPHA5, ERBB4, EXOC5, F5, FAM217B, FAM8A1, FANCM, FASLG, FASTKD3, FBLL1, FBN1, FBXO33, FBXW7, FHIP1A, FKBP3, FNDC9, FOLH1, FOXP2, FPGT, GABARAPL2, GADD45A, GASK1A, GATB, GATM, GFI1, GMPR, GNB5, GPA33, GPR27, GPR52, GRM5, GSTO2, GTSE1, GXYLT2, HDC, HSD17B4, HSPB8, IFI44, IFI44L, IL12B, ILDR2, KARS1, KCNB2, KCNH8, KIAA0040, KLHL20, KRABD1, LEO1, LHX8, LOX, LRFN5, LRRC40, LRRC53, LRRC7, LRRIQ1, LY96, LYSMD2, MACIR, MAGI1, MAPK6, MCCC2, MCM10, MDFIC, MDGA2, METTL13, METTL18, METTL25, MITF, MON1B, MRPS14, MSC, MSH4, MTRR, MYEF2, MYO5A, MYO5C, NAA30, NAALAD2, NEGR1, NME7, NOX4, NRXN1, NUDT12, NUDT5, NUP153, OPTN, OTX2, PAPPA2, PCDH9, PDZRN3, PEBP1, PHACTR3, PIGC, PKDREJ, POMGNT2, PPARA, PPP1R3D, PPP4R2, PRDX6, PRKAB1, PROK2, PROSER2, PRPF39, PRR16, PRSS48, PTPRD, PTTG1, PWWP2A, RAB38, RAB5A, RABGAP1L, RABGGTB, RARS1, RC3H1, RFC5, RGS18, RNF145, RPE65, RPS3A, RTN1, SAMD5, SASH1, SATB1, SBSPON, SCG3, SEC61A2, SECISBP2L, SELL, SEMA6D, SEPHS1, SERPINC1, SFT2D2, SGO1, SH3D19, SLC12A1, SLC19A2, SLC24A5, SLC25A26, SLC44A5, SLC6A15, SLC9C2, SLU7, SNCAIP, SNRK, SNX2, SORCS1, SORCS3, SPPL2A, SQOR, SRFBP1, SRRM4, SRSF11, ST6GALNAC3, ST6GALNAC5, STMND1, STXBP4, STXBP5, SUCO, SUDS3, SYCE1L, SYCP2, TAOK3, TBC1D5, TCAIM, TENM2, TENM3, TERF1, TERF2IP, TIGD4, TIPRL, TLR4, TMEM154, TMEM170A, TMEM233, TMEM70, TMOD2, TMOD3, TMTC2, TNFSF4, TNN, TOGARAM1, TOM1L1, TRAK1, TRAPPC6B, TRIM49, TRPA1, TSPAN19, TTC1, TTC38, TYR, TYW3, UBLCP1, UPF2, UPK3A, VAMP4, VSIG10, WLS, WSB2, WWOX, XCL1, ZBED8, ZBTB37, ZKSCAN7, ZNF197, ZNF35, ZNF644, ZNF662
Column: 41588_2025_2269_MOESM4_ESM.xlsx-Supplementary_Table_17-Unnamed_1; 41588_2025_2269_MOESM4_ESM.xlsx-Supplementary_Table_17-Unnamed_2

Genes (29): APLNR, BIN3, BTBD18, CLP1, CNTF, CTNND1, EGR3, FOXP2, GLYAT, GLYATL2, LPXN, MDFIC, MED19, MPEG1, NARF, NLGN1, OR9I1, OR9Q1, PEBP4, PKD1, RBFOX1, SERPING1, SMTNL1, TIMM10, TMEM214, TMX2, YPEL4, ZDHHC5, ZFP91
Column: 41588_2025_2269_MOESM4_ESM.xlsx-Supplementary_Table_18-Unnamed_1

Genes (30): APLNR, BIN3, BTBD18, CLP1, CNTF, CTNND1, EGR3, FOXP2, GLYAT, GLYATL2, LPXN, MDFIC, MED19, MPEG1, NARF, NLGN1, OR6Q1, OR9I1, OR9Q1, PEBP4, PKD1, RBFOX1, SERPING1, SMTNL1, TIMM10, TMEM214, TMX2, YPEL4, ZDHHC5, ZFP91
Column: 41588_2025_2269_MOESM4_ESM.xlsx-Supplementary_Table_18-Unnamed_2

Genes (67): ABT1, ACCS, ADCYAP1R1, ALKBH3, AVL9, BIRC7, BTN1A1, BTN2A1, BTN2A2, BTN3A1, BTN3A2, BTN3A3, CABP5, CHRNA4, COL20A1, CRHR2, EEF1A2, EXT2, FKBP9, GARS1, GATA5, H1-1, H1-2, H1-3, H1-4, H1-5, H2AC11, H2AC13, H2AC7, H2BC11, H2BC12, H2BC13, H2BC15, H2BC4, H2BC5, H3C12, H3C4, H4C11, H4C3, H4C8, HFE, HMGN4, HSD17B12, INMT, LSM5, MINDY4, MRGBP, NEUROD6, NKAPL, NT5C3A, PDE1C, PGBD1, POM121L2, PPP1R17, PRSS16, SCGN, SLC17A3, SYT13, TRIM38, TTC17, UCKL1, ZKSCAN4, ZKSCAN8, ZNF184, ZNF322, ZSCAN16, ZSCAN9
Column: 41588_2025_2269_MOESM4_ESM.xlsx-Supplementary_Table_19-Unnamed_1

Genes (91): ABT1, ACCS, ADCYAP1R1, ALKBH3, AVL9, BIRC7, BTN1A1, BTN2A1, BTN2A2, BTN3A1, BTN3A2, BTN3A3, CABP5, CHRNA4, COL20A1, CRHR2, EEF1A2, EXT2, FKBP9, GATA5, H1-1, H1-2, H1-3, H1-4, H1-5, H2AC11, H2AC12, H2AC13, H2AC14, H2AC15, H2AC16, H2AC17, H2AC4, H2AC7, H2AC8, H2BC11, H2BC12, H2BC13, H2BC14, H2BC15, H2BC17, H2BC5, H2BC9, H3C1, H3C10, H3C11, H3C12, H3C2, H3C4, H3C6, H3C7, H3C8, H4C1, H4C11, H4C12, H4C13, H4C2, H4C3, H4C4, H4C5, H4C6, H4C7, H4C8, H4C9, HFE, HMGN4, HSD17B12, INMT, LSM5, MINDY4, MRGBP, NEUROD6, NKAPL, NT5C3A, PDE1C, PGBD1, POM121L2, PPP1R17, PRSS16, SCGN, SLC17A3, SYT13, TRIM38, TTC17, UCKL1, ZKSCAN4, ZKSCAN8, ZNF184, ZNF322, ZSCAN16, ZSCAN9
Column: 41588_2025_2269_MOESM4_ESM.xlsx-Supplementary_Table_19-Unnamed_2

Genes (2247): A2M, A4GNT, AAMP, AANAT, ABCB1, ABCB6, ABCC10, ABCC5, ABCC8, ABCD3, ABCF3, ABHD16B, ABHD8, ABI3, ABLIM1, ABT1, ACAD10, ACADSB, ACBD4, ACBD5, ACCS, ACE, ACO2, ACOT13, ACOXL, ACP1, ACP5, ACYP2, ADAM11, ADAM12, ADAM19, ADAT1, ADAT2, ADCY3, ADCY6, ADCY7, ADGRG6, ADGRV1, ADK, ADRA1A, ADRA1B, ADSS2, AFMID, AGAP5, AGBL3, AGFG1, AGO2, AGPS, AGRN, AHI1, AICDA, AIG1, AIMP1, AK5, AKAP1, AKR1B1, AKR1B10, AKR1B15, AKT3, AKTIP, ALDH2, ALDH8A1, ALDOA, ALG3, ALG9, ALKAL2, ALKBH3, ALMS1, ALOX5AP, ALYREF, AMACR, AMFR, ANAPC1, ANAPC11, ANAPC5, ANAPC7, ANHX, ANKAR, ANKFY1, ANKLE2, ANKRD13A, ANKRD27, ANKRD46, ANKRD54, ANKRD55, ANKRD65, ANKRD9, ANKS1A, ANKUB1, ANKZF1, ANO3, ANTXR2, AP1G1, AP2M1, AP3M1, AP4E1, APOA1, APOA4, APOC2, APOC3, APOC4, APPL1, ARF1, ARF3, ARF4, ARFGAP1, ARFRP1, ARHGAP20, ARHGAP27, ARHGAP29, ARHGDIG, ARHGEF12, ARHGEF3, ARID1A, ARL14EP, ARL15, ARL16, ARL17A, ARL17B, ARL4A, ARL5B, ARLN, ARMC3, ARMC8, ARMS2, ARPC2, ARPC3, ARRDC3, ARRDC5, ARTN, ASB14, ASIP, ASNSD1, ASPG, ASPHD1, ASPSCR1, ATAD3A, ATAD3B, ATE1, ATG12, ATG7, ATG9A, ATMIN, ATOH8, ATP10B, ATP2A1, ATP2A2, ATP2A3, ATP5MC1, ATP5MC3, ATP5MG, ATP6V0B, ATXN1L, ATXN2, ATXN2L, AURKAIP1, AUTS2, AXIN1, AXIN2, B3GALT2, B3GNT4, B4GALNT2, B4GALT3, BABAM1, BACE1, BAG3, BAG5, BAIAP2, BAIAP2L2, BARHL2, BAX, BCAM, BCAP29, BCAR1, BCAS3, BCAT2, BCCIP, BCKDK, BCL11B, BCL2L11, BCL7C, BCLAF1, BCO2, BCS1L, BDNF, BEST3, BICRAL, BIN3, BLID, BLOC1S2, BLOC1S3, BLTP3A, BMAL1, BMI1, BMP2, BMPR1B, BNIP3L, BPGM, BRAP, BRCA2, BRD7, BRIP1, BRK1, BST2, BSX, BTBD10, BTBD16, BTG4, BTN1A1, BTN2A1, BTN2A2, BTN3A1, BTN3A2, BTN3A3, BUB1, BUB3, BUD13, C10orf88, C10orf90, C11orf52, C11orf58, C11orf71, C12orf43, C12orf75, C12orf76, C17orf58, C19orf12, C19orf44, C19orf73, C1GALT1, C1QL1, C1QTNF12, C1orf210, C1orf35, C1orf50, C20orf144, C22orf23, C2orf68, C4orf46, C5orf52, C8orf58, CA11, CACNA1D, CACNB3, CALB2, CALCOCO2, CALD1, CALML6, CALN1, CAMK2G, CAMK2N2, CAMKK1, CAMKK2, CAMTA1, CAMTA2, CAND1, CANT1, CAPG, CAPN15, CAPNS2, CARD10, CARD8, CARMIL1, CASP6, CATIP, CATSPERD, CAVIN2, CBFA2T2, CBLL1, CBLN4, CBS, CBX1, CBX3, CBX8, CCAR2, CCDC112, CCDC126, CCDC134, CCDC137, CCDC14, CCDC159, CCDC18, CCDC181, CCDC184, CCDC24, CCDC30, CCDC34, CCDC40, CCDC43, CCDC66, CCDC71L, CCDC85A, CCDC88A, CCKAR, CCN4, CCNA2, CCND3, CCNE1, CCNH, CCNK, CCNL2, CCNYL1, CCR7, CCSAP, CCT2, CCT7, CD164L2, CD274, CD2BP2, CD52, CD79B, CDC20, CDC27, CDC42BPA, CDC42BPB, CDC42EP1, CDC73, CDCA2, CDCA7, CDCA7L, CDIPT, CDK11A, CDK11B, CDK5RAP1, CDK5RAP3, CDKAL1, CEBPA, CEBPE, CENPN, CENPO, CEP120, CEP131, CEP164, CEP170, CEP41, CEP70, CEP85, CEP95, CER1, CES1, CETN3, CFAP119, CFAP251, CFAP36, CFAP57, CFAP65, CFAP68, CFAP74, CFDP1, CFH, CFI, CGB2, CHAC2, CHAF1B, CHCHD1, CHCHD4, CHCHD5, CHFR, CHGB, CHML, CHMP4B, CHMP4C, CHRAC1, CHRD, CHST4, CHST5, CHST6, CIRSR, CKB, CKM, CLASRP, CLC, CLCA1, CLCA2, CLCA4, CLCF1, CLCN2, CLDN14, CLDND1, CLEC2L, CLEC4E, CLHC1, CLINT1, CLIP2, CLP1, CLPS, CLPTM1, CLRN3, CLTC, CMIP, CMTR2, CNEP1R1, CNKSR1, CNN3, CNOT12, CNOT2, CNOT9, CNPY3, CNTF, CNTNAP4, COA8, COG4, COG5, COL24A1, COL28A1, COL2A1, COL4A3, COL4A4, COLEC12, COMMD2, COMMD3, COMMD3-BMI1, COMMD7, COMTD1, COPE, COPG2, COPZ2, COQ8A, CORO1A, COX7C, CPA5, CPAMD8, CPSF6, CRAMP1, CREB1, CRELD1, CRHR1, CRIM1, CRIP3, CRLS1, CRPPA, CRTC3, CRYAA, CRYAB, CRYBA2, CSDC2, CSH2, CSHL1, CSNK1G3, CSTB, CTDSP1, CTDSPL, CTF1, CTRB1, CTRB2, CTSO, CTTN, CUL3, CUL9, CUZD1, CXADR, CXCR1, CXCR2, CYB561, CYB5D2, CYBRD1, CYFIP2, CYLD, CYP19A1, CYP24A1, CYP27A1, CYREN, CYRIB, CYTH1, DAW1, DBF4B, DBP, DBR1, DCAF16, DCAF17, DCAF4, DCAF5, DCAF7, DCAKD, DCDC1, DCDC2, DCTN1, DCTPP1, DCXR, DDA1, DDN, DDX23, DDX42, DDX5, DECR2, DEF6, DENND3, DESI1, DGKB, DHODH, DHX38, DIPK1B, DIS3L, DIXDC1, DLAT, DLD, DLEU7, DLK2, DLX1, DLX2, DLX3, DLX4, DMPK, DNAAF1, DNAAF11, DNAAF19, DNAH11, DNAH17, DNAH8, DNAJB7, DNAJC1, DNAJC11, DNAJC22, DNAJC24, DNAJC27, DNAJC5, DNAL1, DNAL4, DNMT3A, DNMT3B, DNPH1, DNTTIP2, DOCK10, DOCK5, DOCK6, DOK5, DOP1B, DPF3, DPH2, DPP4, DPP9, DPY19L3, DPYSL2, DPYSL4, DR1, DRC2, DTX4, DUS4L, DUSP19, DVL3, DYNC1H1, DYNC1I2, DYNLL1, DYNLL2, DZIP1L, E2F1, E2F3, EBF1, EBF2, EBF3, EBNA1BP2, EBPL, ECD, ECE2, EDAR, EDRF1, EEF1A2, EEF1AKMT2, EEF2, EFCAB13, EFEMP1, EFR3B, EFTUD2, EGF, EGFL7, EGR3, EIF2A, EIF2B5, EIF2S2, EIF3L, EIF3M, EIF4A3, EIF4G1, EIF4G2, EIF5, ELAPOR2, ELL, ELMOD2, ELOVL1, ELOVL6, ELP4, EMC6, EML2, EML6, EMX1, ENC1, ENDOU, ENGASE, ENOSF1, ENPEP, EP300, EPB41L4A, EPHB3, EPHX2, EPOR, EPX, ERC2, ERCC1, ERCC2, ERI3, ERICH6, ERMAP, ERN1, ERP29, ESAM, ESPN, ESYT3, ETFDH, ETNPPL, ETV1, EVX1, EXO1, EXOC6B, EXOSC9, EXPH5, EXT2, F13A1, F2RL3, FA2H, FAABTP, FAAP100, FAAP20, FABP2, FAIM, FAM110C, FAM111A, FAM111B, FAM114A1, FAM117A, FAM124B, FAM131A, FAM161B, FAM174B, FAM180A, FAM184B, FAM187A, FAM216A, FAM221A, FAM222A, FAM228A, FAM228B, FAM234A, FAM241A, FAM24B, FAM76A, FANCE, FAR1, FARSB, FASTKD2, FAXC, FBLN7, FBRS, FBRSL1, FBXL19, FBXL4, FBXO10, FBXO41, FCER2, FDX1, FDXACB1, FEM1C, FERMT1, FEZ2, FGF21, FGF9, FGFR2, FGG, FGR, FH, FHIT, FIBIN, FKBP11, FMNL1, FNBP1L, FNDC10, FNDC11, FNDC9, FOS, FOSB, FOXJ3, FOXL2, FOXL2NB, FREM1, FREM3, FRMPD1, FRS2, FSIP2, FST, FSTL1, FTL, FTO, FTSJ3, FUCA2, FUT1, FUT2, FUT5, FXYD6, FZD2, FZD5, GAB1, GABARAPL2, GABBR1, GABPB1, GABRD, GALNT17, GALR2, GALR3, GAN, GAPT, GAR1, GASK1B, GBP1, GBP2, GBP3, GBP4, GBP5, GBP7, GCA, GCAT, GCG, GCHFR, GCLM, GDPD1, GFAP, GFER, GFUS, GGA1, GGCX, GGT6, GH1, GIMAP5, GIPR, GIT2, GJC1, GJC2, GLB1L, GLCCI1, GLDN, GLG1, GLP1R, GLRB, GLRX2, GLRX3, GLRX5, GLS, GLTP, GLYAT, GLYATL1, GMEB2, GNAO1, GNB1, GNG11, GNGT2, GNLY, GNMT, GOLGA3, GORASP2, GOSR2, GP1BA, GPATCH3, GPATCH8, GPBAR1, GPBP1, GPD1L, GPN2, GPN3, GPR155, GPR20, GPR22, GPR75, GPR87, GPX5, GPX6, GRB14, GRHL2, GRHPR, GRIK4, GRM1, GRM4, GRM5, GSDMC, GSTCD, GSTO1, GSTO2, GTF2B, GTF2IRD1, GTF2IRD2, GTF2IRD2B, GTPBP1, GTPBP2, GUCY1A1, GUCY1B1, GUK1, GYPE, GYS1, GZMK, H1-0, H1-1, H1-2, H1-3, H1-4, H1-5, H1-7, H2AC1, H2AC11, H2AC13, H2AC25, H2AC7, H2BC11, H2BC12, H2BC13, H2BC15, H2BC4, H2BC5, H3-4, H3C12, H3C4, H4C11, H4C3, H4C8, HARS1, HAT1, HAUS8, HBM, HBP1, HBQ1, HBZ, HCK, HDAC7, HDDC3, HEATR3, HECTD4, HEG1, HELZ2, HES3, HESX1, HEXIM1, HEXIM2, HEY1, HFE, HGS, HIBCH, HIF1AN, HIGD1B, HIPK2, HIRIP3, HIVEP2, HIVEP3, HKDC1, HLTF, HMGN2, HMGN4, HMX2, HMX3, HNRNPA2B1, HOATZ, HOXA1, HOXA10, HOXA11, HOXA13, HOXA2, HOXA3, HOXA4, HOXA5, HOXA6, HOXA7, HOXA9, HOXB1, HOXB13, HOXB2, HOXB3, HOXB4, HOXB5, HOXB6, HOXB7, HOXB8, HOXB9, HOXD1, HOXD10, HOXD11, HOXD12, HOXD13, HOXD3, HOXD4, HOXD8, HOXD9, HP, HPGDS, HPR, HRH1, HROB, HS2ST1, HSBP1, HSD11B1L, HSD17B12, HSD17B14, HSD3B7, HSDL1, HSF2BP, HSF5, HSPA13, HSPA6, HSPB2, HTRA1, HYCC1, HYI, IBA57, ICA1, ICAM2, ICMT, IDO1, IFI30, IFI6, IFIH1, IFIT2, IFT81, IGFBP2, IGFBP5, IKZF5, IL12B, IL15, IL18, IL6, IL6ST, ILRUN, IMMP1L, IMPA1, INKA2, INO80E, INPP1, INPP4B, INPP5A, INPP5F, INTS2, IPO13, IQCN, IRF5, IRS1, IRX3, IRX5, IRX6, IST1, ITGA2B, ITGA3, ITGA6, ITGAL, ITGAM, ITGAX, ITGB3, ITGB5, ITGB8, ITIH4, ITK, ITSN2, IZUMO1, JAK1, JHY, JMJD4, JMJD6, JOSD1, KALRN, KANK2, KANSL1, KANSL2, KARS1, KAT6B, KAT7, KAT8, KCNA4, KCNC1, KCNH6, KCNJ11, KCNK5, KCNMB4, KCNN1, KCNN2, KCNT1, KCTD10, KCTD13, KCTD9, KDF1, KDM2B, KDM4B, KDM7A, KIAA0319, KIAA1217, KIF22, KIF23, KIF26A, KIF5C, KLC1, KLC3, KLC4, KLF3, KLF7, KLHDC10, KLHDC3, KLHL17, KLHL21, KLHL24, KLHL5, KLHL6, KLHL7, KLRG1, KLRG2, KMO, KNTC1, KPNA3, KPNB1, KRT72, KRT73, KYAT3, L3MBTL2, LAMB1, LAMP5, LAP3, LARP1, LARP6, LAT, LAYN, LCORL, LDHD, LDLRAP1, LEF1, LGALS1, LGALS2, LGALS3BP, LGR4, LGR5, LHFPL5, LIMD2, LIME1, LIMK1, LIN7A, LIN7C, LKAAEAR1, LMBR1L, LMNA, LMO4, LMTK1, LNPK, LONP1, LOX, LPCAT1, LPCAT2, LPO, LPXN, LRAT, LRGUK, LRIT3, LRP12, LRRC10, LRRC25, LRRC27, LRRC37A, LRRC37A2, LRRC37A3, LRRC46, LRRC49, LRRC73, LRRC8B, LRRC8C, LRRC8D, LSM11, LSM4, LUC7L, LYSMD3, LYZ, LZTS2, M6PR, MAD2L1, MAD2L1BP, MAL, MAMSTR, MAP2K3, MAP3K1, MAP3K20, MAP3K3, MAP3K6, MAP6D1, MAP7, MAP9, MAPK13, MAPK3, MAPK4, MAPKAPK5, MAPRE1, MAPT, MARK3, MARK4, MARVELD3, MAT2A, MAZ, MBLAC2, MBTPS1, MCCC1, MCF2L2, MCHR1, MCM8, MCMBP, MCRIP2, MDH1B, MDM2, MEA1, MED13, MED19, MED26, MED28, MED8, MEF2C, MEI1, MEIOC, MERTK, MEST, METAP1D, METTL21A, METTL23, METTL26, METTL4, METTL8, MFAP5, MFF, MFSD11, MFSD2B, MFSD6, MGAT4D, MGAT5B, MGLL, MIB2, MICALL1, MICOS13, MICU2, MILR1, MIOS, MKRN2, MKS1, MKX, MLEC, MLKL, MLLT10, MLXIP, MMEL1, MMP23B, MNT, MOB2, MOGAT1, MON1B, MORC3, MORN1, MORN3, MPDZ, MPEG1, MPG, MPL, MPO, MPP3, MPP7, MPV17L2, MRAS, MRC2, MRGBP, MRPL10, MRPL12, MRPL14, MRPL2, MRPL20, MRPL28, MRPL34, MRPL43, MRPL55, MRPS18A, MRPS23, MRPS28, MSRB2, MSTN, MT1A, MT1E, MT1F, MT1G, MT1H, MT1M, MT1X, MT2A, MTCP1, MTF2, MTFR2, MTG1, MTIF2, MTMR11, MTMR4, MTURN, MTX2, MUC13, MVB12A, MVP, MXRA8, MYB, MYBBP1A, MYC, MYL11, MYL4, MYL9, MYO9B, MYOD1, MYOZ2, MYRFL, NAA25, NAB1, NABP1, NADK, NAGA, NAMPT, NAP1L4, NAT8, NCALD, NCAM1, NCAPG, NCBP3, NCF1, NCF2, NCOA1, NCR3LG1, NDC80, NDNF, NDRG1, NDST2, NDUFA11, NDUFAF8, NDUFB10, NDUFB8, NEBL, NECAB3, NECTIN2, NEFM, NELL2, NEMP2, NFATC2IP, NFE2L1, NFE2L2, NFE2L3, NGFR, NKAIN4, NKAPD1, NKAPL, NKD1, NME4, NME9, NMT1, NOAZFP, NOC2L, NOCT, NOD2, NOG, NOL9, NOSIP, NOTCH1, NOTO, NOVA2, NOXO1, NPBWR2, NPEPPS, NPNT, NPRL3, NPTX1, NPY2R, NR0B2, NR2F6, NRF1, NRGN, NRIP1, NRSN1, NSF, NSG1, NSUN6, NT5DC4, NTN5, NUCB2, NUDC, NUDT19, NUDT21, NUDT3, NUDT7, NUP107, NUP42, NXPH1, NXPH3, NYAP2, OAS1, OAS2, OAS3, OASL, OAT, OBSCN, OCEL1, ODAD2, ODAD3, ODF2L, OGFOD1, OGFR, OLA1, OLFM1, OPRL1, OR10AD1, OR10Q1, OR1E2, OR2B2, OR2B3, OR2B6, OR2J2, OR2W1, OR4A5, OR4C46, OR5B12, OR5B17, OR5B2, OR5B21, OR5B3, OR5V1, ORAI3, ORMDL1, OSBP, OSBPL11, OSBPL7, OSGEPL1, OSTC, OTOG, OTUD1, OTUD4, OXLD1, P2RX1, P2RX2, P2RX3, P2RX4, P2RY13, P3H1, PABPC1, PACRG, PACSIN1, PAFAH1B1, PAFAH1B2, PALS2, PANK4, PAPLN, PAQR5, PARL, PARP12, PARP4, PARP9, PARVA, PARVB, PATL1, PATL2, PAX2, PAX5, PAX6, PBRM1, PBXIP1, PCDH18, PCED1B, PCMTD1, PCMTD2, PCSK7, PCYT2, PDCD1, PDCD10, PDCD5, PDE10A, PDE4DIP, PDE5A, PDE7B, PDGFC, PDIA2, PDIK1L, PDK1, PDK2, PDLIM2, PDLIM5, PDXK, PDXP, PEX10, PEX2, PEX3, PEX39, PEX6, PFDN4, PFKM, PFN2, PGAM5, PGAP6, PGBD1, PGBD2, PGGT1B, PGPEP1, PHACTR2, PHB1, PHETA1, PHETA2, PHF13, PHF20L1, PHF5A, PHKG2, PHLPP2, PHOSPHO1, PHYHIP, PICK1, PIGP, PIGV, PIH1D2, PIK3C2A, PIK3CB, PIK3CG, PIP4K2A, PITX2, PIWIL2, PKN2, PLA2G12A, PLA2G4C, PLAGL1, PLAU, PLBD2, PLCB1, PLCD3, PLCD4, PLD5, PLEKHA1, PLEKHG5, PLEKHM1, PLEKHM3, PLIN3, PLIN5, PLK2, PLPPR2, PLRG1, PLVAP, PLXDC1, PLXDC2, PMFBP1, PMM1, PMS1, PNKD, PNMA2, PNPO, PNPT1, POFUT4, POLE, POLG2, POLH, POLR1A, POLR1B, POLR1C, POLR1E, POLR1G, POLR2F, POLR2H, POLR3D, POLR3H, POM121L2, POMC, POP5, POU2AF3, POU3F2, PPARD, PPBP, PPCS, PPDPF, PPIC, PPIH, PPM1D, PPM1E, PPM1N, PPP1CC, PPP1R13B, PPP1R13L, PPP1R14A, PPP1R16B, PPP2R1B, PPP2R2A, PPP2R5D, PPP3CC, PPP4C, PPTC7, PRAC1, PRADC1, PRDM16, PRDM6, PRKAG1, PRKAR2B, PRKCE, PRKCZ, PRKN, PRLHR, PROKR2, PRPF6, PRR11, PRR14, PRR18, PRR22, PRR29, PRR35, PRRT2, PRSS16, PRSS33, PRSS36, PRSS53, PSEN1, PSIP1, PSMB6, PSMC5, PSMD14, PSMD2, PSMD7, PSMD9, PSME4, PSTK, PTCD3, PTCRA, PTF1A, PTK2, PTK2B, PTK6, PTK7, PTP4A3, PTPN11, PTPN4, PTPRB, PTPRE, PTPRF, PTPRN, PTPRR, PTPRS, PTRH2, PTRHD1, PTS, PXDN, PXDNL, PXMP2, PXMP4, PZP, QKI, QPCT, RAB11FIP5, RAB18, RAB20, RAB3C, RAB3D, RAB3IP, RAB8A, RAC1, RAC3, RAD51B, RAD51C, RAD9B, RALY, RALYL, RANGAP1, RAP1GAP2, RAPGEF3, RAPGEF4, RAPGEF5, RASA1, RASIP1, RBL2, RBM25, RBM7, RBMXL1, RBX1, RCN1, RDH11, RDX, REEP1, RELL1, RER1, REX1BD, RFC1, RFC2, RFWD3, RFX2, RGL3, RGPD8, RGS1, RGS11, RGS18, RGS19, RGS2, RGS6, RGS9BP, RHBDD1, RHBDF1, RHOB, RHOF, RHOU, RIMKLA, RIMKLB, RITA1, RNASEH2B, RND1, RNF13, RNF145, RNF150, RNF151, RNF157, RNF181, RNF187, RNF207, RNF214, RNF220, RNF25, RNF34, RNF40, RNF43, RO60, ROPN1, RORC, RPAP3, RPGRIP1L, RPH3A, RPL10A, RPL18, RPL18A, RPL34, RPL36, RPL37A, RPL4, RPL5, RPL6, RPL7L1, RPRML, RPS10, RPS10-NUDT3, RPS11, RPS13, RPS2, RPS27A, RPS6KA1, RPS6KL1, RRAS, RRM2B, RRP1B, RRP36, RSPH9, RSRC2, RTEL1, RTN4, RTN4RL2, RTP5, RUFY4, RUNDC3A, RUVBL2, RXFP2, S100A10, S1PR5, SAAL1, SACK1E, SAFB, SAFB2, SAMD10, SAMD5, SAYSD1, SC5D, SCAF1, SCAND3, SCD, SCG2, SCG3, SCGN, SCIN, SCN4A, SCPEP1, SCRN2, SCRN3, SCUBE3, SDCCAG8, SDHD, SDSL, SEC24B, SEC24C, SEC31B, SECISBP2L, SELENOF, SELENOH, SELENOT, SELP, SEMA4G, SEMA6A, SENP1, SEPHS2, SEPTIN1, SEPTIN4, SEPTIN5, SEPTIN9, SERP1, SERPINB8, SERPING1, SERPINI1, SETD1A, SETD1B, SETD3, SETD4, SETD9, SEZ6L2, SF3B3, SF3B6, SFN, SFR1, SFTPB, SFXN3, SFXN4, SFXN5, SGCG, SH2B3, SH3BGRL2, SH3BGRL3, SH3BP1, SH3BP5L, SH3GL1, SH3GLB1, SH3YL1, SHD, SHPRH, SIDT2, SIK1, SIK2, SIK3, SIN3B, SIRT4, SKA2, SKAP1, SKAP2, SKI, SKIDA1, SLC10A3, SLC10A5, SLC11A1, SLC16A8, SLC17A3, SLC19A3, SLC20A1, SLC22A7, SLC25A10, SLC25A11, SLC25A12, SLC25A17, SLC25A39, SLC26A3, SLC26A4, SLC26A8, SLC27A1, SLC29A1, SLC2A1, SLC2A3, SLC2A4RG, SLC35B1, SLC35B4, SLC35E1, SLC35E2B, SLC38A1, SLC38A10, SLC38A9, SLC39A14, SLC43A1, SLC43A3, SLC44A3, SLC45A3, SLC45A4, SLC48A1, SLC4A1, SLC4A10, SLC5A5, SLC6A1, SLC6A11, SLC6A13, SLC6A2, SLC7A11, SLC8A2, SLC8B1, SLC9A1, SLCO3A1, SLF2, SLIT2, SMAD6, SMARCA5, SMARCAD1, SMARCD2, SMG8, SMIM29, SMIM7, SMKR1, SMO, SMTNL1, SMURF2, SMYD5, SNAP47, SNAPC5, SNCAIP, SNRPC, SNTA1, SNTG1, SNU13, SNX10, SNX11, SNX16, SNX2, SNX20, SNX4, SOCS3, SORCS3, SORL1, SORT1, SOX15, SOX18, SOX30, SOX4, SOX6, SP2, SP6, SP8, SP9, SPACA4, SPAG6, SPAG7, SPARC, SPATA32, SPDEF, SPDYC, SPHK2, SPNS1, SPNS2, SPNS3, SPOP, SPPL2A, SPPL2C, SPPL3, SPR, SPRYD7, SRCAP, SRF, SRFBP1, SRMS, SRP68, SRPK1, SRSF2, SRSF3, SRSF9, SSRP1, SSU72, ST13, ST3GAL1, ST3GAL3, ST3GAL5, ST8SIA2, STAP1, STAT1, STAT4, STH, STIM2, STK16, STK31, STK32C, STK36, STMN1, STMN2, STMN3, STMN4, STMP1, STRADA, STRIP2, STUM, STX11, STX1B, STX4, STXBP5, SULT1A3, SULT2B1, SUPT4H1, SV2B, SVBP, SVOP, SWSAP1, SYCE1L, SYNGR2, SYNGR3, SYNPO2, SYPL1, SYT13, SYTL1, SZT2, TACO1, TAF11, TAF8, TAGLN, TAMM41, TANC2, TANK, TAOK2, TAPT1, TAS1R1, TASOR, TAT, TAX1BP1, TBC1D1, TBC1D10B, TBC1D16, TBCK, TBKBP1, TBL3, TBR1, TBX2, TBX21, TBX4, TBX5, TBX6, TBXAS1, TCEA2, TCEA3, TCFL5, TCHP, TCL1A, TCP11, TDP2, TDRD9, TEAD3, TEF, TENT4B, TENT5B, TEPSIN, TERF2IP, TERT, TEX14, TEX2, TFAP2E, TFF1, THAP10, THAP2, THAP3, THG1L, THOC1, THPO, THSD4, TIAL1, TICAM1, TIE1, TIMM10, TIMM8B, TIMP2, TIMP4, TIPE1, TIPE3, TIPIN, TJAP1, TK1, TKT, TLCD3B, TLE3, TLK1, TLR1, TLR6, TM4SF4, TM4SF5, TMBIM1, TMC6, TMCC2, TMED5, TMEM106C, TMEM116, TMEM120B, TMEM125, TMEM140, TMEM150A, TMEM161B, TMEM170A, TMEM18, TMEM218, TMEM231, TMEM235, TMEM240, TMEM25, TMEM38A, TMEM43, TMEM52, TMEM63B, TMEM71, TMEM87B, TMOD2, TMPRSS13, TMUB2, TMX2, TMX4, TNFRSF10B, TNFRSF10C, TNFRSF25, TNFRSF6B, TOB2, TOMM5, TOX3, TP53I3, TPD52L2, TPO, TPRKB, TRA2A, TRAF3, TRAFD1, TRAPPC6A, TRAPPC9, TREML1, TRERF1, TRIM11, TRIM13, TRIM17, TRIM27, TRIM36, TRIM37, TRIM38, TRIM63, TRIM73, TRIOBP, TRMT10B, TRMT6, TRMT61A, TRNP1, TRPM7, TRPV4, TSC22D2, TSEN2, TSHZ2, TSHZ3, TSLIG3A, TSNARE1, TSPAN13, TSPAN16, TSPAN33, TSPAN4, TSPAN8, TSPOAP1, TTBK1, TTC1, TTC12, TTC17, TTC3, TTC39B, TTL, TTLL10, TTLL3, TTLL6, TUBA1A, TUBA1B, TUBA1C, TUBB4B, TUBB8B, TUBD1, TULP1, TXNL4B, TYMS, U2AF1, UACA, UBAC1, UBASH3B, UBE2G1, UBE2H, UBE2L6, UBE2O, UBE2Z, UBE3B, UBE4A, UBLCP1, UCHL5, UCKL1, ULK1, UMAD1, UMPS, UNC119B, UNC45A, UNC5C, URI1, UROS, USE1, USH1C, USHBP1, USP25, USP36, USP37, USP38, USP39, USP53, USP6, USP8, VAC14, VAMP3, VAMP5, VAMP8, VASP, VAT1L, VCL, VDAC2, VDR, VEGFA, VEZF1, VGLL4, VIT, VKORC1, VLDLR, VMAC, VMP1, VPS29, VPS8, VRK1, VTA1, VWA1, VWA5B2, VWDE, WDR11, WDR49, WDR59, WDR90, WDR91, WDTC1, WIPF1, WLS, WNT1, WNT10B, WNT3, WNT3A, WNT6, WNT8B, WNT9A, WNT9B, WSB2, XKR7, XPNPEP3, XPO5, XRCC3, XRCC6, YBX1, YEATS2, YEATS4, YES1, YIPF3, YPEL2, YPEL3, YPEL4, YTHDC2, YWHAH, YWHAZ, ZACN, ZBTB18, ZBTB46, ZBTB48, ZBTB5, ZC2HC1A, ZC3H12C, ZC3H6, ZC3H7B, ZC3H8, ZC3HC1, ZCCHC7, ZDHHC18, ZDHHC20, ZDHHC21, ZDHHC4, ZDHHC5, ZFAND1, ZFHX3, ZFHX4, ZFP1, ZFP36L1, ZFP91, ZFYVE1, ZFYVE21, ZFYVE26, ZGPAT, ZKSCAN3, ZKSCAN4, ZKSCAN8, ZMAT2, ZMYND12, ZNF10, ZNF112, ZNF114, ZNF12, ZNF136, ZNF140, ZNF142, ZNF148, ZNF165, ZNF184, ZNF19, ZNF20, ZNF225, ZNF23, ZNF26, ZNF268, ZNF300, ZNF311, ZNF318, ZNF322, ZNF326, ZNF341, ZNF385D, ZNF391, ZNF410, ZNF423, ZNF433, ZNF439, ZNF48, ZNF480, ZNF503, ZNF512B, ZNF536, ZNF593, ZNF605, ZNF625, ZNF629, ZNF641, ZNF644, ZNF646, ZNF652, ZNF668, ZNF672, ZNF678, ZNF688, ZNF689, ZNF69, ZNF691, ZNF692, ZNF700, ZNF706, ZNF747, ZNF76, ZNF763, ZNF764, ZNF768, ZNF771, ZNF785, ZNF804A, ZNF821, ZNF84, ZNF878, ZNF891, ZNHIT6, ZNRF1, ZPR1, ZSCAN12, ZSCAN16, ZSCAN23, ZSCAN31, ZSCAN9, ZSWIM8, ZZEF1
Column: 41588_2025_2269_MOESM4_ESM.xlsx-Supplementary_Table_20-Unnamed_1

Paper: PMC12626885 (part 1 of 5)
